Paper: PMC11606593
Source: Rummagene, which extracts columns of genes from supplementary tables. Genes are given as human symbols even where the study used another organism, and not in the table's order.

Column: HON-43-e70006-s003.xlsx-Table_S2-Table_S2_Biological_processes_and_pathways_associated_with_each_driver_gene_Related_to_Figure_2
Genes (257): ACVR1 ACVR1B ACVR2A AJUBA AKT1 ALB AMER1 APC APOB ARHGAP35 ARID1A ARID2 ARID5B ASXL1 ASXL2 ATF7IP ATM ATR ATRX ATXN3 AXIN1 B2M BAP1 BCL2L11 BCOR BRAF BRCA1 BRCA2 BRD7 BTG2 CACNA1A CARD11 CASP8 CBFB CCND1 CD70 CD79B CDH1 CDK12 CDK4 CDKN1A CDKN1B CDKN2A CHD3 CHD4 CHD8 CHEK2 CIC CNBD1 CNOT9 COL5A1 CREB3L3 CREBBP CSDE1 CTCF CTNNB1 CTNND1 CUL1 CUL3 CYLD CYSLTR2 DACH1 DAZAP1 DDX3X DHX9 DIAPH2 DICER1 DMD DNMT3A EEF1A1 EEF2 EGFR EIF1AX ELF3 ELOC EP300 EPAS1 EPHA2 ERBB2 ERBB3 ERBB4 ERCC2 FAT1 FBXW7 FGFR2 FGFR3 FLNA FLT3 FOXA1 FOXA2 FOXQ1 FUBP1 GABRA6 GATA3 GNA11 GNA13 GNAQ GNAS GPS2 GRIN2D GTF2I H1-4 H3-3A H3-5 HLA-A HLA-B HRAS HUWE1 IDH1 IDH2 IL6ST INPPL1 IRF2 IRF6 JAK1 KANSL1 KDM5C KDM6A KEAP1 KEL KIF1A KIT KLF5 KMT2A KMT2B KMT2C KMT2D KRAS KRT222 LATS1 LATS2 LEMD2 LZTR1 MAP2K1 MAP2K4 MAP3K1 MAP3K4 MAPK1 MAX MECOM MED12 MEN1 MET MGA MSH6 MTOR MUC6 MYC MYCN MYD88 MYH9 NCOR1 NF1 NF2 NFE2L2 NIPBL NOTCH1 NPM1 NRAS NSD1 NSD2 NUP133 NUP93 PBRM1 PCBP1 PDGFRA PDS5B PGR PIK3CA PIK3R1 PIK3R2 PIM1 PLCB4 PLCG1 PLXNB2 POLQ POLRMT PPM1D PPP2R1A PPP6C PRKAR1A PSIP1 PTCH1 PTEN PTMA PTPDC1 PTPN11 PTPRD RAC1 RASA1 RB1 RBM10 RET RFC1 RHOA RHOB RIT1 RNF111 RNF43 RPL22 RPL5 RPS6KA3 RRAS2 RUNX1 RXRA SCAF4 SETD2 SF1 SF3B1 SIN3A SMAD2 SMAD4 SMARCA1 SMARCA4 SMARCB1 SMC1A SOS1 SOX17 SOX9 SPOP SPTA1 SPTAN1 SRSF2 STAG2 STK11 TAF1 TBX3 TCF12 TCF7L2 TENT5D TGFBR2 TGIF1 THRAP3 TMSB4X TNFAIP3 TP53 TRAF3 TSC1 TSC2 TXNIP U2AF1 UNCX USP9X VHL WT1 XPO1 ZBTB20 ZBTB7B ZC3H12A ZCCHC12 ZFHX3 ZFP36L1 ZFP36L2 ZMYM2 ZMYM3 ZNF133 ZNF750
